Gene lists read by software from the paper's tables and supplementary files (Rummagene). Names were converted to human gene symbols, whatever the organism studied; row order is not kept.

Genes (8): ATF4, GAPDH, IDH2, L2HGDH, SLC23A1, SLC23A2, TET2, TET3
Column: 13148_2025_2011_MOESM2_ESM.docx-0-Gene_name

Genes (406): A4GALT, AADAC, ABCA2, ABCC9, ADA, ADAM8, ADAMTS2, ADAMTS7, ADGRB2, ADGRG1, ADGRG6, ADM2, AGRN, AHNAK2, AK5, ALDH1A3, ALDOC, ALKBH8, ALOX5AP, AMIGO3, ANG, ANGPTL4, ANKH, ANKRD1, ANKRD37, ANO8, ANXA2R, ANXA8, ANXA8L1, APC, APLP1, ARG2, ARHGAP22, ARHGEF16, ARHGEF25, ARHGEF4, ARL4C, ARRB1, ASCC3, ASNS, ASS1, ASTE1, ATAD2, ATAD5, ATF4, ATR, BAZ1A, BAZ2B, BCAM, BCL3, BHLHE41, BIK, BNIP3, BRCA1, BRIP1, BTG2, BTNL9, C14orf132, C18orf54, C1QL1, C1QTNF1, CACNA2D3, CACNB3, CADM4, CAMK1D, CAMK2N1, CAMK2N2, CASP8AP2, CAVIN3, CCDC15, CCDC188, CCL20, CCNT2, CD177, CD55, CD70, CD82, CELSR2, CHAC1, CHST15, CIMAP1B, CITED4, CLEC11A, CLSPN, CNIH3, CNTNAP3, CNTNAP3C, COL4A4, COL4A6, COL6A1, CORO7, CPZ, CRABP2, CRLF1, CRLS1, CST1, CST2, CST3, CST4, CSTA, CTH, CTXN1, CWF19L2, CXCL3, DCAF17, DDIAS, DDX21, DENND2A, DENND6B, DEPP1, DEPTOR, DHRS13, DHRS3, DNA2, DNAAF3, DNM1, DOCK6, DRC10, DST, E2F8, EBF4, EEF1A2, EEIG1, EFHD2, EFNA3, EGFL7, EHD3, ELL2, ENDOD1, ENO2, EPG5, ESCO2, ETHE1, EXO1, F11R, FABP6, FAM131C, FAM169A, FAM171A2, FAM20C, FAM43A, FANCB, FBXL8, FBXO32, FER, FGF1, FGF2, FN1, FNDC10, FNDC4, FOXO4, FSTL3, GAA, GABARAPL1, GABBR2, GAMT, GFPT2, GFUS, GLI4, GMDS, GMPR, GNAZ, GPATCH4, GPD2, GPR153, GRTP1, HCFC1R1, HCFC2, HCN2, HDHD5, HES7, HTRA1, HYCC2, HYPK, ICAM1, ICAM5, IFITM1, IGF2, IGFBP3, IGFBP5, IGFBP6, IL13RA2, IL4I1, IL7R, IMPA2, INAVA, INO80D, INSYN2B, ITGB3, JUP, KAZN, KCNK1, KCNK3, KCNK6, KCNMB4, KCNN4, KDM4B, KMT2A, KRT80, LAMA5, LARP4, LBH, LCOR, LHPP, LOC122526780, LOC128031837, LOXL2, LRFN1, LRIG1, LRP1, LTBP1, LTBP3, LZTS3, MACROD1, MAGEA1, MAGEH1, MAK16, MAPK8IP1, MAPRE3, MBP, MCM10, MCM8, MED13, MEGF6, MEIS3, MELTF, METRN, METRNL, MFAP3, MIER3, MPP4, MR1, MRAP2, MSX2, MXD1, MYC, NAA80, NAV3, NDRG1, NEMP1, NEU3, NEURL1B, NFE2L3, NICOL1, NIPA1, NKAPD1, NOC3L, NOG, NOL8, NOXA1, NPAT, NRARP, NRG2, NTN1, NTSR1, NUDT18, NUFIP2, NUP50, OSCAR, OTUB2, P2RY2, P2RY6, PALM, PBX3, PCDH1, PCDHGA12, PCDHGB2, PCOLCE, PDE1C, PDE2A, PDGFB, PDGFRL, PDPR, PHIP, PLAT, PLCD1, PLPP3, PMEPA1, POLR3F, PPIP5K2, PREX1, PRNP, PRR7, PRSS3, PSAT1, PTGES, PTN, PTPRH, PTPRS, PTPRU, PUM3, RAB20, RAB31, RAC3, RASD1, RBMS2, RDH10, REEP6, REV3L, RGCC, RIF1, RIMS3, RIPK4, RNASE4, RND3, RNF122, RNF185, RRAS, RTN2, SACK1A, SCD, SDK1, SECTM1, SEMA6B, SEPTIN9, SETDB2, SH2B2, SHISA2, SIGLEC15, SIRPB1, SLC16A13, SLC22A15, SLC25A23, SLC33A2, SLC7A11, SLF1, SLPI, SLX1A, SMARCD3, SMIM3, SMO, SOCS1, SORCS2, SPAG4, SRBD1, SRFBP1, STAMBPL1, STC1, SYCE1L, SYNE1, SYNGR1, TAF5, TASOR2, TBC1D8, TCF12, TDG, TESK2, TGFBR3L, THBD, TICAM2, TLE2, TMCC3, TMEM121, TMEM158, TMEM164, TMEM171, TMEM250, TMEM33, TMOD1, TNFRSF9, TNFSF9, TOPBP1, TPCN1, TRAPPC5, TRAPPC9, TRIB2, TRMT6, TRNP1, TSKU, TSPAN1, TSPAN15, TUBE1, TUFT1, UBE2E2, ULBP1, UPF3B, UTP20, VEGFA, VPS37D, WDR83OS, WNT7B, WNT9A, WSCD1, WWOX, XIAP, XXYLT1, YPEL1, YTHDF3, ZBED2, ZBTB35, ZBTB46, ZFP82, ZGRF1, ZNF14, ZNF239, ZNF28, ZNF280C, ZNF395, ZNF430, ZNF431, ZNF570, ZNF607, ZNF681, ZNF714, ZNF730, ZNF888
Column: 13148_2025_2011_MOESM4_ESM.xlsx-Sheet1-gene_id

Genes (406): A4GALT, AADAC, ABCA2, ABCC9, ADA, ADAM8, ADAMTS2, ADAMTS7, ADGRB2, ADGRG1, ADGRG6, ADM2, AGRN, AHNAK2, AK5, ALDH1A3, ALDOC, ALKBH8, ALOX5AP, AMIGO3, ANG, ANGPTL4, ANKH, ANKRD1, ANKRD37, ANO8, ANXA2R, ANXA8, ANXA8L1, APC, APLP1, ARG2, ARHGAP22, ARHGEF16, ARHGEF25, ARHGEF4, ARL4C, ARRB1, ASCC3, ASNS, ASS1, ASTE1, ATAD2, ATAD5, ATF4, ATR, BAZ1A, BAZ2B, BCAM, BCL3, BHLHE41, BIK, BNIP3, BRCA1, BRIP1, BTG2, BTNL9, C14orf132, C18orf54, C1QL1, C1QTNF1, CACNA2D3, CACNB3, CADM4, CAMK1D, CAMK2N1, CAMK2N2, CASP8AP2, CAVIN3, CCDC15, CCDC188, CCL20, CCNT2, CD177, CD55, CD70, CD82, CELSR2, CHAC1, CHST15, CIMAP1B, CITED4, CLEC11A, CLSPN, CNIH3, CNTNAP3, CNTNAP3C, COL4A4, COL4A6, COL6A1, CORO7, CPZ, CRABP2, CRLF1, CRLS1, CST1, CST2, CST3, CST4, CSTA, CTH, CTXN1, CWF19L2, CXCL3, DCAF17, DDIAS, DDX21, DENND2A, DENND6B, DEPP1, DEPTOR, DHRS13, DHRS3, DNA2, DNAAF3, DNM1, DOCK6, DRC10, DST, E2F8, EBF4, EEF1A2, EEIG1, EFHD2, EFNA3, EGFL7, EHD3, ELL2, ENDOD1, ENO2, EPG5, ESCO2, ETHE1, EXO1, F11R, FABP6, FAM131C, FAM169A, FAM171A2, FAM20C, FAM43A, FANCB, FBXL8, FBXO32, FER, FGF1, FGF2, FN1, FNDC10, FNDC4, FOXO4, FSTL3, GAA, GABARAPL1, GABBR2, GAMT, GFPT2, GFUS, GLI4, GMDS, GMPR, GNAZ, GPATCH4, GPD2, GPR153, GRTP1, HCFC1R1, HCFC2, HCN2, HDHD5, HES7, HTRA1, HYCC2, HYPK, ICAM1, ICAM5, IFITM1, IGF2, IGFBP3, IGFBP5, IGFBP6, IL13RA2, IL4I1, IL7R, IMPA2, INAVA, INO80D, INSYN2B, ITGB3, JUP, KAZN, KCNK1, KCNK3, KCNK6, KCNMB4, KCNN4, KDM4B, KMT2A, KRT80, LAMA5, LARP4, LBH, LCOR, LHPP, LOXL2, LRFN1, LRIG1, LRP1, LTBP1, LTBP3, LZTS3, MACROD1, MAGEA1, MAGEH1, MAK16, MAPK8IP1, MAPRE3, MBP, MCM10, MCM8, MED13, MEGF6, MEIS3, MELTF, METRN, METRNL, MFAP3, MIER3, MPP4, MR1, MRAP2, MSX2, MT-ATP6, MXD1, MYC, NAA80, NAV3, NBL1, NDRG1, NEMP1, NEU3, NEURL1B, NFE2L3, NICOL1, NIPA1, NKAPD1, NOC3L, NOG, NOL8, NOXA1, NPAT, NRARP, NRG2, NTN1, NTSR1, NUDT18, NUFIP2, NUP50, OSCAR, OTUB2, P2RY2, P2RY6, PALM, PBX3, PCDH1, PCDHGA12, PCDHGB2, PCOLCE, PDE1C, PDE2A, PDGFB, PDGFRL, PDPR, PHIP, PLAT, PLCD1, PLPP3, PMEPA1, POLR3F, PPIP5K2, PREX1, PRNP, PRR7, PRSS3, PSAT1, PTGES, PTN, PTPRH, PTPRS, PTPRU, PUM3, RAB20, RAB31, RAC3, RASD1, RBMS2, RDH10, REEP6, REV3L, RGCC, RIF1, RIMS3, RIPK4, RNASE4, RND3, RNF122, RNF185, RRAS, RTN2, SACK1A, SCD, SDK1, SECTM1, SEMA6B, SEPTIN9, SETDB2, SH2B2, SHISA2, SIGLEC15, SIRPB1, SLC16A13, SLC22A15, SLC25A23, SLC33A2, SLC7A11, SLF1, SLPI, SLX1A, SMARCD3, SMIM3, SMO, SOCS1, SORCS2, SPAG4, SRBD1, SRFBP1, STAMBPL1, STC1, SYCE1L, SYNE1, SYNGR1, TAF5, TASOR2, TBC1D8, TCF12, TDG, TESK2, TGFBR3L, THBD, TICAM2, TLE2, TMCC3, TMEM121, TMEM158, TMEM164, TMEM171, TMEM250, TMEM33, TMOD1, TNFRSF9, TNFSF9, TOPBP1, TPCN1, TRAPPC5, TRAPPC9, TRIB2, TRMT6, TRNP1, TSKU, TSPAN1, TSPAN15, TUBE1, TUFT1, UBE2E2, ULBP1, UPF3B, UTP20, VEGFA, VPS37D, WDR83OS, WNT7B, WNT9A, WSCD1, WWOX, XIAP, XXYLT1, YPEL1, YTHDF3, ZBED2, ZBTB35, ZBTB46, ZFP82, ZGRF1, ZNF14, ZNF239, ZNF28, ZNF280C, ZNF395, ZNF430, ZNF431, ZNF570, ZNF607, ZNF681, ZNF714, ZNF730, ZNF888
Column: 13148_2025_2011_MOESM4_ESM.xlsx-Sheet1-gene_name

Paper: PMC12717703
